Gene lists read by software from the paper's tables and supplementary files (Rummagene). Names were converted to human gene symbols, whatever the organism studied; row order is not kept.

Genes (1857): AAMDC ABCA6 ABCA7 ABCB7 ABCG8 ABHD1 ABHD10 ABI3BP ABLIM2 ACADM ACADVL ACAN ACAP2 ACBD5 ACKR5 ACSBG1 ACSL3 ACTB ACTR3B ACVR1B ACYP2 ADAM17 ADAMTS13 ADAMTSL1 ADAMTSL4 ADCY3 ADCY7 ADCY8 ADD3 ADGRE2 ADGRE5 ADGRF1 ADGRF3 ADGRF5 ADGRG1 ADGRL2 ADGRV1 ADH1C ADH5 ADM2 AFDN AGBL1 AGFG1 AGK AGO1 AGO2 AGPAT3 AHCTF1 AHNAK AKAP1 AKAP13 AKNA AKT1S1 AKT2 ALDH1L2 ALMS1 ALOX15 AMACR AMDHD2 AMY1B AMZ2 ANAPC10 ANAPC15 ANK3 ANKLE2 ANKMY1 ANKRD11 ANKRD20A1 ANKRD23 ANKRD30A ANKRD50 ANKRD6 ANKRD65 ANKZF1 ANO10 ANTXR2 ANXA1 ANXA2 ANXA8 AOC3 AOX1 AP1M2 AP2B1 APC2 APOL5 AQP6 ARFGAP1 ARFGAP2 ARHGAP33 ARHGAP40 ARHGAP44 ARHGEF1 ARHGEF10 ARHGEF28 ARHGEF7 ARHGEF9 ARL16 ARL4C ARL6 ARL8B ARMC12 ARMC8 ARMH1 ARMH2 ARPC1B ARR3 ASB2 ASH1L ASRGL1 ASS1 ASXL1 ATG10 ATG13 ATG4A ATN1 ATOSA ATP11B ATP1B4 ATP2A2 ATP6V0A1 ATP6V0B ATP6V1C1 ATP7A AURKA AVIL B3GALNT1 B9D1 BABAM2 BACH1 BBS12 BBS9 BCAP29 BCAP31 BCAR1 BCAS4 BCL2A1 BCL2L1 BCL2L12 BCL7B BCLAF1 BCS1L BDH1 BEND3 BIRC7 BIVM BLTP1 BMP10 BMP2K BMPER BORA BPHL BRF1 BSCL2 BTD BTF3 BTF3L4 BTG4 BTK BTN2A2 BUB1 C11orf91 C17orf75 C1QBP C1QTNF8 C1S C21orf58 C22orf23 C2CD4A C2orf66 C2orf76 C4BPB C5AR2 C5orf24 C6orf58 C7orf25 C8orf33 C8orf34 C8orf58 CA9 CAB39L CABIN1 CACNA2D1 CACNA2D4 CACNB1 CACNB3 CACNG7 CACNG8 CADPS2 CALB1 CALCOCO1 CALHM1 CALM1 CAMK2A CAMK4 CAMKK2 CAPN1 CAPN10 CAPN13 CAPN3 CAPN7 CAPS CAPZB CARD14 CARF CARHSP1 CARM1 CASK CASKIN1 CASP2 CASP7 CASP8 CASP9 CATSPERQ CAV1 CBLB CBLL1 CC2D2A CCDC136 CCDC137 CCDC138 CCDC157 CCDC191 CCDC24 CCDC39 CCDC62 CCDC63 CCDC73 CCDC88A CCDC88C CCDC91 CCHCR1 CCL7 CCN6 CCNA1 CCNI CCNI2 CCNY CCNYL1 CCPG1 CCR5 CCRL2 CCSAP CCSER2 CCT5 CCT7 CCT8 CD160 CD200R1 CD24 CD276 CD44 CD68 CD82 CD99L2 CDC123 CDH18 CDH23 CDH3 CDH4 CDK1 CDK10 CDK11B CDK15 CDK17 CDK5RAP2 CDK7 CDKN2A CDRT15L2 CDYL CEMIP CENPA CENPH CEP164 CEP57L1 CEP68 CEP85L CEP95 CFAP119 CFAP300 CFAP36 CFAP45 CFAP74 CFB CFLAR CGB1 CHADL CHCHD3 CHEK2 CHFR CHLSN CHORDC1 CHRD CHST5 CHTF8 CIAO2B CIBAR1 CIPC CITED1 CKB CLASP2 CLBA1 CLCA4 CLCN5 CLDND1 CLIC1 CLIP1 CLIP2 CLN5 CLN8 CLTCL1 CMTM3 CMTR2 CNDP2 CNKSR1 CNN1 CNN3 COA1 COA8 COASY COG1 COL10A1 COL13A1 COL25A1 COL6A3 COMMD3 COPA COPB2 COPS7B COQ8B CORO1A CP CPEB4 CPLX4 CPNE7 CPT1B CREB3L4 CREM CRIP3 CRISP3 CRISPLD2 CRYBA1 CRYBB1 CRYBB2 CRYL1 CRYZ CSAD CSAG3 CSDE1 CSF1 CSF2RA CSF3 CSGALNACT1 CSMD3 CSNK1D CSNK1G2 CSNK2A2 CSRP1 CSTF2 CT55 CTC1 CTDNEP1 CTDP1 CTF1 CTHRC1 CTNNA1 CTNNB1 CTSA CTSB CUX1 CUZD1 CYB561A3 CYP17A1 CYP2D6 CYP3A7 CYP4F2 D2HGDH DAB2IP DAG1 DAP3 DAPK2 DAPL1 DAZAP2 DAZL DBNL DCAF11 DCAF13 DCTN1 DCUN1D2 DDIAS DDIT4L DDO DDOST DDX24 DDX31 DDX47 DDX60L DECR2 DEGS1 DENND1C DENND2A DENND2B DENND5A DENND6A DEPDC4 DEPDC5 DHDDS DHODH DHPS DHRS2 DHRS7 DHRS9 DHX40 DHX8 DIS3L2 DISC1 DLG2 DLG4 DLGAP3 DLGAP4 DMAC2L DMKN DMPK DMRT3 DMTF1 DMTN DNA2 DNAAF6 DNAH14 DNAI7 DNAJB1 DNAJB13 DNAJB5 DNAJC12 DNAJC16 DNAJC2 DNAJC21 DNAJC22 DNAJC27 DNAJC6 DNALI1 DNHD1 DNM3 DOCK4 DOCK7 DOK4 DPAGT1 DPF3 DPH1 DPP7 DPP9 DPY19L1 DRAM1 DRAM2 DRC3 DRC4 DRC7 DSCAM DSG3 DST DTNA DTNB DTX3 DUSP18 DYDC2 DYM DYNC1I1 DYNC1LI2 DYNC2I2 DYNLL1 DZANK1 DZIP3 E2F5 E2F6 E2F7 EBF1 ECE1 ECHDC2 EEF1D EFEMP1 EFHC1 EGFLAM EGLN2 EHBP1 EHF EHMT1 EI24 EIF2B4 EIF3C EIF3E EIF3H EIF3L ELANE ELFN2 ELK3 ELMOD2 ELMOD3 ELP4 ELP5 EME1 EML2 EMX2 EN2 ENC1 ENDOV ENO1 ENPP2 ENTREP3 EPB41 EPB41L1 EPB41L2 EPGN EPHA3 EPN1 EPN2 EPS8L2 EPSTI1 EQTN ERBB2 ERBB4 ERC1 ERCC1 ERFE ERI3 ERICH1 ERICH2 ERICH5 ERMARD ESM1 ESPNL ESRRA ETFRF1 ETV1 ETV4 ETV5 ETV7 EVA1A EXD2 EXOC3L1 EXOC6B EXOG EXOSC1 EXOSC9 EXT2 F8 FAAP20 FADS1 FAM107B FAM110C FAM149A FAM161B FAM163B FAM177A1 FAM178B FAM222B FAM227A FAM228A FAM76B FAM81A FAM90A26 FANCC FANCM FAR1 FAR2 FAS FBXO2 FBXO38 FBXW10 FBXW7 FCHO1 FCRLA FCRLB FES FEZF2 FGF12 FGF7 FGF8 FGFR3 FHAD1 FHIT FHL1 FILIP1 FKBP10 FKRP FLOT2 FLYWCH1 FMC1-LUC7L2 FNDC5 FNIP2 FOXJ3 FOXP1 FPGS FRY FTCD FURIN FUS FXYD1 FXYD5 FYB1 G3BP2 GABARAPL1 GABBR1 GALNT17 GAMT GANAB GAPVD1 GATAD2A GCAT GFAP GFER GFI1B GFM1 GGA1 GGT1 GHDC GIMD1 GLB1L2 GLB1L3 GLI1 GLIPR1L1 GLIS3 GLRA3 GLYATL1 GMPR2 GNGT2 GOLGA6L4 GOLGB1 GON4L GOPC GORASP1 GOSR2 GPCPD1 GPER1 GPR108 GPR160 GPR17 GPR19 GPR35 GPRC5B GPRIN2 GPSM3 GRAMD1B GRAP2 GRAPL GRB2 GRHL3 GRIN2A GRIP1 GRK3 GRM4 GRM8 GSG1 GSKIP GSR GSS GSTK1 GSTZ1 GTF2H1 GTPBP3 GTPBP8 GUCY1B1 GUK1 GULP1 GYPA HADHB HAPLN1 HARS1 HARS2 HAUS3 HAUS6 HBD HBP1 HBS1L HDAC10 HDAC6 HDAC8 HDX HEATR6 HECW2 HELQ HERC6 HEXD HEXIM2 HFE HFM1 HHAT HIC1 HIVEP1 HLA-DOA HLA-DRB5 HMBOX1 HMBS HMCES HMGA2 HMGB1 HNRNPC HOATZ HOXB1 HRH1 HS3ST3A1 HSD11B1L HSD17B4 HSFX4 HSPA2 HSPA4L HSPA8 HSPB3 HSPB8 HTD2 HTR1F HYPK IAH1 ICA1L ICAM2 IDUA IFI16 IFI44 IFNGR1 IFNK IFT122 IFT172 IFT38 IFT56 IGF1R IGFLR1 IKBKB IKBKG IL15RA IL17D IL17RE IL18 IL1R1 IL23R IL4I1 IL4R IL9R ILKAP IMPDH1 INSIG1 INTS14 INTS8 IP6K2 IQCH IQGAP2 IQSEC2 IRF5 IRF9 IRX4 ITGA11 ITGB1 ITGB4 ITGB5 ITGBL1 ITIH4 ITSN1 ITSN2 IVL JADE1 JAG2 JAZF1 KANK1 KANK4 KAT5 KAT6B KAT7 KATNAL2 KBTBD2 KCMF1 KCNAB2 KCNIP4 KCNJ15 KCNMA1 KCNQ4 KCNS2 KCNU1 KCTD21 KDM3A KDM4B KDM4D KDM6A KEAP1 KHSRP KIAA0040 KIAA0586 KIAA0930 KIF14 KIF21B KIFC1 KLF13 KLHDC7B KLHL14 KLHL26 KLHL3 KPRP KRABD5 KRIT1 KRT1 KRT16 KRT23 KRT37 KRT38 KRT5 KRT74 KRT8 KRTAP20-4 KRTAP22-2 KRTAP4-9 KRTCAP3 KSR1 LAMB3 LANCL3 LARP7 LARS2 LAS1L LBH LBHD1 LCA5L LCE2A LCE3A LDB2 LDLRAD3 LDLRAD4 LECT2 LGR4 LGSN LHFPL4 LHFPL5 LHX6 LHX9 LIAS LIAT1 LIMA1 LIMS2 LIMS4 LIN7A LIPT1 LITAF LMNTD1 LMO7 LOC101059915 LOC102724560 LONRF3 LORICRIN LPAR1 LPAR2 LPAR4 LPAR6 LRBA LRGUK LRRC37A3 LRRC49 LRRC4C LRRC51 LRRC55 LRRC57 LRRC8B LRRC8D LSR LTB4R LTBP3 LTBP4 LYNX1 LYPLA2 LYSMD4 LYZ LZTFL1 LZTR1 M6PR MAB21L4 MACROD2 MAGEA2 MAGEB2 MAGEB6B MAGOHB MAK MAMLD1 MAN2A2 MAN2C1 MANBA MANBAL MAP1LC3A MAP4 MAP4K5 MAP7D3 MAPK10 MAPK14 MAPKAP1 MAPKAPK5 MAPRE3 MAPT MARCHF1 MARCHF6 MARCO MARK3 MAST4 MATK MBD3 MBD5 MBD6 MBNL2 MBP MC5R MCF2L MCFD2 MCM4 MCMDC2 MCTP1 MDFIC MDGA2 MDM4 ME2 MEAK7 MECOM MEF2A MEGF10 MEIKIN MELK METRNL METTL1 METTL25B MFSD1 MFSD11 MFSD6 MFSD8 MGAT3 MGAT5B MGLL MGMT MIA2 MICAL1 MICAL3 MIEF2 MINDY2 MINPP1 MIOX MIS12 MKNK2 MKRN1 MLF2 MLH1 MLIP MLLT3 MLPH MME MMP15 MMP19 MMP2 MMP28 MOK MON1B MORF4L1 MPC2 MPP2 MPP3 MPP4 MRGPRX1 MRNIP MROH8 MRPL43 MRPL51 MSL3 MSN MSRB3 MTERF4 MTFR1L MTHFR MTHFSD MTMR10 MTMR12 MTMR3 MTNAP1 MTO1 MTR MTSS2 MTUS1 MUC3A MUC5AC MUSK MXD1 MYADM MYBPH MYC MYD88 MYEF2 MYG1 MYL4 MYL5 MYO1C MYO1D MYO9A MYPN MYT1L NAA35 NAA50 NAA60 NAAA NADK2 NAGK NANOS2 NAP1L4 NAV1 NBPF10 NBPF12 NBPF20 NBPF9 NCAPH2 NCF4 NCKAP5 NCOA1 NCOA4 NDRG4 NDUFA2 NDUFAF3 NDUFB2 NDUFB3 NDUFC1 NDUFC2-KCTD14 NDUFS8 NECAP1 NEDD4L NEIL1 NEK10 NEK4 NEK6 NELFA NF2 NFATC1 NFATC3 NFE2L2 NFIX NFYC NHERF2 NINJ2 NKIRAS2 NLGN1 NLGN2 NLRP3 NME6 NNT NOL3 NOTUM NPHP1 NPIPA6 NPIPB4 NPM1 NPY5R NQO2 NR1H2 NR1H3 NR3C1 NR5A2 NRG1 NRG2 NRG3 NRP1 NRXN3 NSD2 NSDHL NSMCE2 NSRP1 NSUN4 NSUN6 NTF3 NTM NTMT1 NUCB2 NUDT16L1 NUDT6 NUMBL NVL OAZ3 OBSL1 ODAM ODR4 OGG1 OPA1 OPN4 OPN5 OPTN OR14A2 OR2A42 OR2G6 OR4K1 OR51D1 OR52A1 OR52N2 OR56A1 OR5C1 OR6B2 OR6S1 OR8H2 OR9K2 ORC4 OSBP2 OSBPL8 OSBPL9 OSGEPL1 OTOGL OTOP2 P2RX5 P2RY14 P2RY6 P4HB PAAF1 PACRGL PARL PARP10 PARP15 PARP6 PASK PATE2 PATJ PAX6 PAX8 PCDHA13 PCDHGA1 PCDHGC5 PCED1B PCF11 PCMT1 PCP2 PCTP PDCD10 PDCD6 PDE4A PDE4D PDE4DIP PDLIM2 PDLIM5 PDLIM7 PDZD4 PDZRN3 PEA15 PEAK1 PELI2 PELP1 PER1 PES1 PFKFB3 PFN2 PGM3 PHC1 PHETA1 PHETA2 PHF10 PHF11 PHF19 PHF3 PHF6 PHKA1 PHOSPHO1 PHTF2 PHYHD1 PIF1 PIGF PIGN PIGT PIK3CD PIK3R3 PIK3R4 PIKFYVE PILRB PITPNA PITPNB PITPNC1 PITX2 PKM PKP3 PLA2G12B PLA2G4D PLA2G6 PLAT PLB1 PLCB1 PLCB2 PLCD4 PLCXD1 PLCXD2 PLEKHA5 PLEKHA7 PLEKHB1 PLEKHM1 PLEKHN1 PLIN3 PLIN5 PLK5 PLPP5 PLPPR2 PLS1 PLXDC2 PLXNC1 PMEL PMFBP1 PMP22 PMS1 PNPLA6 PNPO POC1A PODNL1 POGLUT1 POGZ POLH POLM POLN POLR1C POLR1D POLR2F POLR3E POLR3H POM121L12 POR POSTN POU2F2 PPA2 PPAN PPARG PPARGC1A PPIP5K1 PPM1L PPM1N PPP1R11 PPP1R13L PPP1R16B PPP1R2 PPP1R3F PPP2R5D PPP3CA PPP4R1 PRAMEF4 PRB2 PRDM1 PRDM2 PRF1 PRIMPOL PRKAR1B PRKCD PRMT1 PRMT2IP PRMT5 PRNP PROCR PRPF19 PRPF8 PRPS1L1 PRPSAP2 PRR11 PRR13 PRR5 PRR9 PRRC1 PRRT1 PRRT2 PRSS23 PSCA PSD3 PSG1 PSG4 PSG8 PSG9 PSMC3 PSMC5 PSMD13 PSMD4 PSME3 PSPH PSTPIP1 PTBP1 PTCD2 PTCD3 PTGS1 PTMA PTP4A1 PTP4A3 PTPN13 PTPN4 PTPN7 PTPRB PTPRU PUM1 PWWP3A PXT1 QRICH2 R3HCC1L R3HDM1 R3HDM2 RAB25 RAB26 RAB27A RAB27B RAB3C RAB3IP RAB43 RAD17 RAD18 RAD51AP1 RAI14 RALGAPA1 RAMP2 RAP1B RAPGEF5 RAPGEF6 RARG RASA4B RASGEF1A RASGRP2 RASGRP3 RBFOX1 RBM14 RBM15 RBMS1 RBMXL2 RBMY1J RBP4 RBP5 RBSN RCAN2 RCBTB2 RCC1 RDH13 RDH5 RDM1 RELA RETREG2 REV1 REXO5 RFESD RGS7 RHO RHOC RIMBP2 RIMS2 RIPOR2 RMC1 RMDN1 RMP64 RNASEK RNASET2 RND3 RNF133 RNF14 RNF31 RNF34 RNF4 RNMT RNPEP RNPS1 ROBO2 ROBO4 ROGDI ROPN1B RPGR RPGRIP1 RPH3AL RPL10 RPL13A RPL22 RPL4 RPLP0 RPS19 RPS6KA3 RPS6KC1 RPS6KL1 RRM2 RRP12 RSU1 RTN3 RTN4IP1 RUNX1 RUNX2 RWDD4 S100A7 SAAL1 SACS SAMD11 SAMD3 SAMD9L SAP25 SCAMP2 SCAP SCG5 SCIN SCLY SCN10A SCN5A SCNN1D SCNN1G SCO2 SCP2 SCUBE1 SDSL SEC14L2 SEC23A SEC23B SEC61A2 SEL1L3 SELENOW SEMA4D SEMA6D SEPTIN2 SEPTIN4 SEPTIN5 SEPTIN9 SERHL2 SERINC2 SERPINA1 SERPINA5 SERPINB6 SERPINE2 SERPINH1 SETD2 SETD4 SGCE SGIP1 SGK1 SGK3 SH2B1 SH2D2A SH3BP2 SH3BP4 SH3PXD2B SHANK2 SHBG SHC1 SHD SHMT2 SHROOM3 SIDT2 SIGLEC10 SIN3A SINHCAF SIRAL1 SIRPB2 SIRT2 SIVA1 SLAMF6 SLBP SLC10A7 SLC11A2 SLC12A2 SLC12A8 SLC16A1 SLC16A3 SLC17A9 SLC1A2 SLC1A3 SLC22A1 SLC22A17 SLC22A2 SLC25A18 SLC25A19 SLC25A22 SLC25A29 SLC25A3 SLC25A48 SLC29A4 SLC35A1 SLC35A2 SLC35B1 SLC36A4 SLC37A4 SLC38A1 SLC39A1 SLC39A2 SLC3A1 SLC43A3 SLC4A11 SLC4A4 SLC52A2 SLC6A1 SLC6A15 SLC6A16 SLC7A2 SLC8A1 SLC9A5 SLC9B2 SLCO1B3-SLCO1B7 SLIT2 SLN SLTM SMAD4 SMARCA2 SMARCAD1 SMARCB1 SMARCE1 SMG6 SMIM24 SMIM35 SMN2 SMOX SMTNL2 SNAP23 SNCAIP SNCG SNRNP27 SNRPN SNTN SNU13 SNUPN SNX19 SNX24 SOCS2 SOCS4 SORBS1 SORCS2 SOX1 SOX13 SOX18 SOX5 SP100 SP110 SPATA7 SPATS2 SPDYE9 SPI1 SPIDR SPIN3 SPINT2 SPMIP4 SPN SPOCK3 SPPL3 SPRED2 SPTBN4 SRP19 SRPK1 SRPX2 SRSF10 SRSF2 SSC5D SSH1 SSH2 ST3GAL3 ST3GAL5 ST6GAL1 ST7L STARD6 STAT2 STAT6 STAU2 STEAP2 STIM1 STK16 STK31 STK38L STMND1 STON2 STRADA STRADB STRBP STX16 STXBP1 STXBP5 STYX SUCLA2 SULT6B1 SUMO1 SUN3 SUPT3H SUSD4 SUV39H2 SYBU SYCP2L SYMPK SYNE2 SYNM SYS1 SYTL1 SYTL2 TACC1 TADA2B TAF11L8 TAF11L9 TAF6 TAFA1 TAFA3 TAFAZZIN TAGLN2 TAGLN3 TAPBPL TATDN3 TBC1D10C TBC1D19 TBC1D2 TBC1D24 TBC1D28 TBCE TBCK TBL1X TBL1XR1 TBPL1 TCEANC TCF3 TCF4 TCF7L2 TCHP TCN2 TCP11L1 TDP2 TECPR1 TENM4 TENT5A TERT TEX101 TEX2 TEX48 TFAP2A TFPI2 TGFBI TGIF1 THAP6 THEMIS2 THOC1 THOC2 THRAP3 TIGIT TIMM8A TIMP1 TINAGL1 TK2 TKTL2 TLCD3B TLE3 TLK1 TLL1 TLR1 TLR4 TMA7B TMC4 TMC5 TMC6 TMEM116 TMEM132A TMEM132B TMEM132C TMEM143 TMEM154 TMEM168 TMEM185A TMEM200C TMEM217 TMEM218 TMEM235 TMEM267 TMEM272 TMEM33 TMEM59L TMEM63B TMEM70 TMEM79 TMEM87B TMEM8B TMEM9 TMEM92 TMEM97 TMOD2 TMPO TNFAIP3 TNFRSF8 TNNI3 TNNT2 TNPO2 TNPO3 TNS1 TOMM20L TOR1AIP1 TP53I11 TP63 TPCN2 TPD52 TPD52L2 TPH1 TPK1 TPTE2 TRAF3IP3 TRAPPC4 TREM2 TREX2 TRIB1 TRIM16 TRIM17 TRIM26 TRIM31 TRIM41 TRIM45 TRIM46 TRIM55 TRIP6 TRIQK TRIR TRPM4 TRPT1 TRPV2 TRRAP TSACC TSC1 TSC22D3 TSGA10 TSPAN14 TSPAN15 TSPAN5 TSPAN6 TSPOAP1 TSTD1 TTC12 TTC13 TTC23 TTC39A TTC39B TTLL8 TTYH1 TUBA8 TUBB3 TVP23C TWNK TXNL1 TYW3 U2SURP UACA UBA52 UBALD1 UBAP2L UBC UBE2C UBE2D3 UBL7 UBXN11 UCHL1 UCK2 UCP2 UGDH UGP2 UGT1A4 UGT2B28 UHMK1 UNC79 URGCP USF2 USP10 USP17L1 USP17L13 USP22 USP42 USP6NL UTP18 VCAN VCF1 VGLL3 VIM VMO1 VOPP1 VPS25 VPS29 VSIG2 VTA1 WASHC2C WBP2 WDR17 WDR19 WDR20 WDR47 WDR49 WDR74 WDR81 WDR89 WEE2 WFDC10B WFIKKN2 WIPF1 WIPF3 WIZ WLS WNK1 WNK2 WSB1 XG XPNPEP1 YJU2B YTHDF2 YWHAZ YY1AP1 ZBTB14 ZBTB7C ZC3H6 ZDHHC12 ZDHHC18 ZDHHC3 ZDHHC9 ZEB1 ZEB2 ZFAND2B ZFP2 ZFP30 ZFP36L1 ZFP64 ZHX3 ZMYM1 ZMYM6 ZNF133 ZNF157 ZNF169 ZNF177 ZNF19 ZNF195 ZNF207 ZNF213 ZNF229 ZNF23 ZNF257 ZNF264 ZNF268 ZNF275 ZNF28 ZNF292 ZNF33B ZNF343 ZNF347 ZNF350 ZNF407 ZNF417 ZNF418 ZNF419 ZNF43 ZNF473 ZNF474 ZNF485 ZNF487 ZNF532 ZNF541 ZNF559 ZNF562 ZNF571 ZNF575 ZNF584 ZNF586 ZNF596 ZNF613 ZNF616 ZNF638 ZNF639 ZNF662 ZNF692 ZNF707 ZNF714 ZNF722 ZNF747 ZNF766 ZNF789 ZNF791 ZNF81 ZNF814 ZNF827 ZNF839 ZNF875 ZP4 ZPR1 ZSCAN2 ZSCAN29 ZSCAN32
Column: ADVS-12-e12385-s010.xlsx-mRNA_No_UV_cluster_3-gene_id

Genes (1847): AAMDC ABCA6 ABCA7 ABCB7 ABCG8 ABHD1 ABHD10 ABI3BP ABLIM2 ACADM ACADVL ACAN ACAP2 ACBD5 ACKR5 ACSBG1 ACSL3 ACTB ACTR3B ACVR1B ACYP2 ADAM17 ADAMTS13 ADAMTSL1 ADAMTSL4 ADCY3 ADCY7 ADCY8 ADD3 ADGRE2 ADGRE5 ADGRF1 ADGRF3 ADGRF5 ADGRG1 ADGRL2 ADGRV1 ADH1C ADH5 ADM2 AFDN AGBL1 AGFG1 AGK AGO1 AGO2 AGPAT3 AHCTF1 AHNAK AKAP1 AKAP13 AKNA AKT1S1 AKT2 ALDH1L2 ALMS1 ALOX15 AMACR AMDHD2 AMY1B AMZ2 ANAPC10 ANAPC15 ANK3 ANKLE2 ANKMY1 ANKRD11 ANKRD20A1 ANKRD23 ANKRD30A ANKRD50 ANKRD6 ANKRD65 ANKZF1 ANO10 ANTXR2 ANXA1 ANXA2 ANXA8 AOC3 AOX1 AP1M2 AP2B1 APC2 APOL5 AQP6 ARFGAP1 ARFGAP2 ARHGAP33 ARHGAP40 ARHGAP44 ARHGEF1 ARHGEF10 ARHGEF28 ARHGEF7 ARHGEF9 ARL16 ARL4C ARL6 ARL8B ARMC12 ARMC8 ARMH1 ARMH2 ARPC1B ARR3 ASB2 ASH1L ASRGL1 ASS1 ASXL1 ATG10 ATG13 ATG4A ATN1 ATOSA ATP11B ATP1B4 ATP2A2 ATP6V0A1 ATP6V0B ATP6V1C1 ATP7A AURKA AVIL B3GALNT1 B9D1 BABAM2 BACH1 BBS12 BBS9 BCAP29 BCAP31 BCAR1 BCAS4 BCL2A1 BCL2L1 BCL2L12 BCL7B BCLAF1 BCS1L BDH1 BEND3 BIRC7 BIVM BLTP1 BMP10 BMP2K BMPER BORA BPHL BRF1 BSCL2 BTD BTF3 BTF3L4 BTG4 BTK BTN2A2 BUB1 C11orf91 C17orf75 C1QBP C1QTNF8 C1S C21orf58 C22orf23 C2CD4A C2orf66 C2orf76 C4BPB C5AR2 C5orf24 C6orf58 C7orf25 C8orf33 C8orf34 C8orf58 CA9 CAB39L CABIN1 CACNA2D1 CACNA2D4 CACNB1 CACNB3 CACNG7 CACNG8 CADPS2 CALB1 CALCOCO1 CALHM1 CALM1 CAMK2A CAMK4 CAMKK2 CAPN1 CAPN10 CAPN13 CAPN3 CAPN7 CAPS CAPZB CARD14 CARF CARHSP1 CARM1 CASK CASKIN1 CASP2 CASP7 CASP8 CASP9 CATSPERQ CAV1 CBLB CBLL1 CC2D2A CCDC136 CCDC137 CCDC138 CCDC157 CCDC191 CCDC24 CCDC39 CCDC62 CCDC63 CCDC73 CCDC88A CCDC88C CCDC91 CCHCR1 CCL7 CCN6 CCNA1 CCNI CCNI2 CCNY CCNYL1 CCPG1 CCR5 CCRL2 CCSAP CCSER2 CCT5 CCT7 CCT8 CD160 CD200R1 CD24 CD276 CD44 CD68 CD82 CD99L2 CDC123 CDH18 CDH23 CDH3 CDH4 CDK1 CDK10 CDK11B CDK15 CDK17 CDK5RAP2 CDK7 CDKN2A CDRT15L2 CDYL CEMIP CENPA CENPH CEP164 CEP57L1 CEP68 CEP85L CEP95 CFAP119 CFAP300 CFAP36 CFAP45 CFAP74 CFB CFLAR CGB1 CHADL CHCHD3 CHEK2 CHFR CHLSN CHORDC1 CHRD CHST5 CHTF8 CIAO2B CIBAR1 CIPC CITED1 CKB CLASP2 CLBA1 CLCA4 CLCN5 CLDND1 CLIC1 CLIP1 CLIP2 CLN5 CLN8 CLTCL1 CMTM3 CMTR2 CNDP2 CNKSR1 CNN1 CNN3 COA1 COA8 COASY COG1 COL10A1 COL13A1 COL25A1 COL6A3 COMMD3 COPA COPB2 COPS7B COQ8B CORO1A CP CPEB4 CPLX4 CPNE7 CPT1B CREB3L4 CREM CRIP3 CRISP3 CRISPLD2 CRYBA1 CRYBB1 CRYBB2 CRYL1 CRYZ CSAD CSAG3 CSDE1 CSF1 CSF2RA CSF3 CSGALNACT1 CSMD3 CSNK1D CSNK1G2 CSNK2A2 CSRP1 CSTF2 CT55 CTC1 CTDNEP1 CTDP1 CTF1 CTHRC1 CTNNA1 CTNNB1 CTSA CTSB CUX1 CUZD1 CYB561A3 CYP17A1 CYP2D6 CYP3A7 CYP4F2 D2HGDH DAB2IP DAG1 DAP3 DAPK2 DAPL1 DAZAP2 DAZL DBNL DCAF11 DCAF13 DCTN1 DCUN1D2 DDIAS DDIT4L DDO DDOST DDX24 DDX31 DDX47 DDX60L DECR2 DEGS1 DENND1C DENND2A DENND2B DENND5A DENND6A DEPDC4 DEPDC5 DHDDS DHODH DHPS DHRS2 DHRS7 DHRS9 DHX40 DHX8 DIS3L2 DISC1 DLG2 DLG4 DLGAP3 DLGAP4 DMAC2L DMKN DMPK DMRT3 DMTF1 DMTN DNA2 DNAAF6 DNAH14 DNAI7 DNAJB1 DNAJB13 DNAJB5 DNAJC12 DNAJC16 DNAJC2 DNAJC21 DNAJC22 DNAJC27 DNAJC6 DNALI1 DNHD1 DNM3 DOCK4 DOCK7 DOK4 DPAGT1 DPF3 DPH1 DPP7 DPP9 DPY19L1 DRAM1 DRAM2 DRC3 DRC4 DRC7 DSCAM DSG3 DST DTNA DTNB DTX3 DUSP18 DYDC2 DYM DYNC1I1 DYNC1LI2 DYNC2I2 DYNLL1 DZANK1 DZIP3 E2F5 E2F6 E2F7 EBF1 ECE1 ECHDC2 EEF1D EFEMP1 EFHC1 EGFLAM EGLN2 EHBP1 EHF EHMT1 EI24 EIF2B4 EIF3C EIF3E EIF3H EIF3L ELANE ELFN2 ELK3 ELMOD2 ELMOD3 ELP4 ELP5 EME1 EML2 EMX2 EN2 ENC1 ENDOV ENO1 ENPP2 ENTREP3 EPB41 EPB41L1 EPB41L2 EPGN EPHA3 EPN1 EPN2 EPS8L2 EPSTI1 EQTN ERBB2 ERBB4 ERC1 ERCC1 ERFE ERI3 ERICH1 ERICH2 ERICH5 ERMARD ESM1 ESPNL ESRRA ETFRF1 ETV1 ETV4 ETV5 ETV7 EVA1A EXD2 EXOC3L1 EXOC6B EXOG EXOSC1 EXOSC9 EXT2 F8 FAAP20 FADS1 FAM107B FAM110C FAM149A FAM161B FAM163B FAM177A1 FAM178B FAM222B FAM227A FAM228A FAM76B FAM81A FAM90A26 FANCC FANCM FAR1 FAR2 FAS FBXO2 FBXO38 FBXW10 FBXW7 FCHO1 FCRLA FCRLB FES FEZF2 FGF12 FGF7 FGF8 FGFR3 FHAD1 FHIT FHL1 FILIP1 FKBP10 FKRP FLOT2 FLYWCH1 FMC1-LUC7L2 FNDC5 FNIP2 FOXJ3 FOXP1 FPGS FRY FTCD FURIN FUS FXYD1 FXYD5 FYB1 G3BP2 GABARAPL1 GABBR1 GALNT17 GAMT GANAB GAPVD1 GATAD2A GCAT GFAP GFER GFI1B GFM1 GGA1 GGT1 GHDC GIMD1 GLB1L2 GLB1L3 GLI1 GLIPR1L1 GLIS3 GLRA3 GLYATL1 GMPR2 GNGT2 GOLGA6L4 GOLGB1 GON4L GOPC GORASP1 GOSR2 GPCPD1 GPER1 GPR108 GPR160 GPR17 GPR19 GPR35 GPRC5B GPRIN2 GPSM3 GRAMD1B GRAP2 GRAPL GRB2 GRHL3 GRIN2A GRIP1 GRK3 GRM4 GRM8 GSG1 GSKIP GSR GSS GSTK1 GSTZ1 GTF2H1 GTPBP3 GTPBP8 GUCY1B1 GUK1 GULP1 GYPA HADHB HAPLN1 HARS1 HARS2 HAUS3 HAUS6 HBD HBP1 HBS1L HDAC10 HDAC6 HDAC8 HDX HEATR6 HECW2 HELQ HERC6 HEXD HEXIM2 HFE HFM1 HHAT HIC1 HIVEP1 HLA-DOA HLA-DRB5 HMBOX1 HMBS HMCES HMGA2 HMGB1 HNRNPC HOATZ HOXB1 HRH1 HS3ST3A1 HSD11B1L HSD17B4 HSFX4 HSPA2 HSPA4L HSPA8 HSPB3 HSPB8 HTD2 HTR1F HYPK IAH1 ICA1L ICAM2 IDUA IFI16 IFI44 IFNGR1 IFNK IFT122 IFT172 IFT38 IFT56 IGF1R IGF2 IGFLR1 IKBKB IKBKG IL15RA IL17D IL17RE IL18 IL1R1 IL23R IL4I1 IL4R IL9R ILKAP IMPDH1 INSIG1 INTS14 INTS8 IP6K2 IQCH IQGAP2 IQSEC2 IRF5 IRF9 IRX4 ITGA11 ITGB1 ITGB4 ITGB5 ITGBL1 ITIH4 ITSN1 ITSN2 IVL JADE1 JAG2 JAZF1 KANK1 KANK4 KAT5 KAT6B KAT7 KATNAL2 KBTBD2 KCMF1 KCNAB2 KCNIP4 KCNJ15 KCNMA1 KCNQ4 KCNS2 KCNU1 KCTD21 KDM3A KDM4B KDM4D KDM6A KEAP1 KHSRP KIAA0040 KIAA0586 KIAA0930 KIF14 KIF21B KIFC1 KLF13 KLHDC7B KLHL14 KLHL26 KLHL3 KPRP KRABD5 KRIT1 KRT1 KRT16 KRT23 KRT37 KRT38 KRT5 KRT74 KRT8 KRTAP20-4 KRTAP22-2 KRTAP4-9 KRTCAP3 KSR1 LAMB3 LANCL3 LARP7 LARS2 LAS1L LBH LBHD1 LCA5L LCE2A LCE3A LDB2 LDLRAD3 LDLRAD4 LECT2 LGR4 LGSN LHFPL4 LHFPL5 LHX6 LHX9 LIAS LIAT1 LIMA1 LIMS2 LIMS4 LIN7A LIPT1 LITAF LMNTD1 LMO7 LONRF3 LPAR1 LPAR2 LPAR4 LPAR6 LRBA LRGUK LRRC37A3 LRRC49 LRRC4C LRRC55 LRRC57 LRRC8B LRRC8D LRTOMT LSR LTB4R LTBP3 LTBP4 LYNX1 LYPLA2 LYSMD4 LYZ LZTFL1 LZTR1 M6PR MAB21L4 MACROD2 MAGEA2 MAGEB2 MAGEB6B MAGOHB MAK MAMLD1 MAN2A2 MAN2C1 MANBA MANBAL MAP1LC3A MAP4 MAP4K5 MAP7D3 MAPK10 MAPK14 MAPKAP1 MAPKAPK5 MAPRE3 MAPT MARCO MARK3 MAST4 MATK MATR3 MBD3 MBD5 MBD6 MBNL2 MBP MC5R MCF2L MCFD2 MCM4 MCMDC2 MCTP1 MDFIC MDGA2 MDM4 ME2 MEAK7 MECOM MEF2A MEGF10 MEIKIN MELK METRNL METTL1 METTL25B MFSD1 MFSD11 MFSD6 MFSD8 MGAT3 MGAT5B MGLL MGMT MIA2 MICAL1 MICAL3 MIEF2 MINDY2 MINPP1 MIOX MIS12 MKNK2 MKRN1 MLF2 MLH1 MLIP MLLT3 MLPH MME MMP15 MMP19 MMP2 MMP28 MOK MON1B MORF4L1 MPC2 MPP2 MPP3 MPP4 MRGPRX1 MRNIP MROH8 MRPL43 MRPL51 MSL3 MSN MSRB3 MTERF4 MTFR1L MTHFR MTHFSD MTMR10 MTMR12 MTMR3 MTNAP1 MTO1 MTR MTSS2 MTUS1 MUC3A MUC5AC MUSK MXD1 MYADM MYBPH MYC MYD88 MYEF2 MYG1 MYL4 MYL5 MYO1C MYO1D MYO9A MYPN MYT1L NAA35 NAA50 NAA60 NAAA NADK2 NAGK NANOS2 NAP1L4 NAV1 NBPF10 NBPF12 NBPF20 NBPF9 NCAPH2 NCF4 NCKAP5 NCOA1 NCOA4 NDRG4 NDUFA2 NDUFAF3 NDUFB2 NDUFB3 NDUFC1 NDUFC2-KCTD14 NDUFS8 NECAP1 NEDD4L NEIL1 NEK10 NEK4 NEK6 NELFA NF2 NFATC1 NFATC3 NFE2L2 NFIX NFYC NHERF2 NINJ2 NKIRAS2 NLGN1 NLGN2 NLRP3 NME6 NNT NOTUM NPBWR1 NPHP1 NPIPB4 NPM1 NPY5R NQO2 NR1H2 NR1H3 NR3C1 NR5A2 NRG1 NRG2 NRG3 NRP1 NRXN3 NSD2 NSDHL NSMCE2 NSRP1 NSUN4 NSUN6 NTF3 NTM NTMT1 NUCB2 NUDT16L1 NUDT6 NUMBL NVL OAZ3 OBSL1 ODAM ODR4 OGG1 OPA1 OPN4 OPN5 OPTN OR14A2 OR2A42 OR2G6 OR4K1 OR51D1 OR52A1 OR52N2 OR56A1 OR5C1 OR6B2 OR6S1 OR8H2 OR9K2 ORC4 OSBP2 OSBPL8 OSBPL9 OSGEPL1 OTOGL OTOP2 P2RX5 P2RY14 P2RY6 P4HB PAAF1 PACRGL PAK6 PARL PARP10 PARP15 PARP6 PASK PATE2 PATJ PAX6 PAX8 PCDHA13 PCDHGA1 PCDHGC5 PCED1B PCF11 PCMT1 PCP2 PCTP PDCD10 PDCD6 PDE4D PDE4DIP PDLIM2 PDLIM5 PDLIM7 PDZD4 PDZRN3 PEA15 PEAK1 PELI2 PELP1 PES1 PFKFB3 PFN2 PGM3 PHC1 PHETA1 PHETA2 PHF10 PHF11 PHF19 PHF3 PHF6 PHKA1 PHOSPHO1 PHTF2 PHYHD1 PIF1 PIGF PIGN PIGT PIK3CD PIK3R3 PIK3R4 PIKFYVE PILRB PINX1 PITPNA PITPNB PITPNC1 PITX2 PKM PKP3 PLA2G12B PLA2G4D PLA2G6 PLAT PLB1 PLCB1 PLCB2 PLCD4 PLCXD1 PLCXD2 PLEKHA5 PLEKHA7 PLEKHB1 PLEKHM1 PLEKHN1 PLIN3 PLIN5 PLK5 PLPP5 PLPPR2 PLS1 PLXDC2 PLXNC1 PMEL PMFBP1 PMP22 PMS1 PNPLA6 PNPO POC1A PODNL1 POGLUT1 POGZ POLH POLM POLN POLR1C POLR1D POLR2F POLR3E POLR3H POM121L12 POR POSTN POU2F2 PPA2 PPAN PPARG PPARGC1A PPIP5K1 PPM1L PPM1N PPP1R11 PPP1R13L PPP1R16B PPP1R2 PPP1R3F PPP2R5D PPP3CA PPP4R1 PRAMEF4 PRB2 PRDM1 PRDM2 PRF1 PRIMPOL PRKAR1B PRKCD PRMT1 PRMT2IP PRMT5 PRNP PROCR PRPF19 PRPF8 PRPS1L1 PRPSAP2 PRR11 PRR13 PRR5 PRR9 PRRC1 PRRT1 PRRT2 PRSS23 PSCA PSD3 PSG1 PSG4 PSG8 PSG9 PSMC3 PSMC5 PSMD13 PSMD4 PSME3 PSPH PSTPIP1 PTBP1 PTCD2 PTCD3 PTGS1 PTMA PTP4A1 PTP4A3 PTPN13 PTPN4 PTPN7 PTPRB PTPRU PUM1 PWWP3A PXT1 QRICH2 R3HCC1L R3HDM1 R3HDM2 RAB25 RAB26 RAB27A RAB27B RAB3C RAB3IP RAB43 RAD17 RAD18 RAD51AP1 RAI14 RALGAPA1 RAMP2 RAP1B RAPGEF5 RAPGEF6 RARG RASA4B RASGEF1A RASGRP2 RASGRP3 RBFOX1 RBM14 RBM15 RBMS1 RBMXL2 RBMY1J RBP4 RBP5 RBSN RCAN2 RCBTB2 RCC1 RDH13 RDH5 RDM1 RELA RETREG2 REV1 REXO5 RFESD RGS7 RHO RHOC RIMBP2 RIMS2 RIPOR2 RMC1 RMDN1 RMP64 RNASEK RNASET2 RND3 RNF133 RNF14 RNF31 RNF34 RNF4 RNMT RNPEP RNPS1 ROBO2 ROBO4 ROGDI ROPN1B RPGR RPGRIP1 RPH3AL RPL10 RPL13A RPL22 RPL4 RPLP0 RPS19 RPS6KA3 RPS6KC1 RPS6KL1 RRM2 RRP12 RSU1 RTN3 RTN4IP1 RUNX1 RUNX2 RWDD4 S100A7 SAAL1 SACS SAMD11 SAMD3 SAMD9L SAP25 SCAMP2 SCAP SCG5 SCIN SCLY SCN10A SCN5A SCNM1 SCNN1D SCNN1G SCO2 SCP2 SCUBE1 SDSL SEC14L2 SEC23A SEC23B SEC61A2 SEL1L3 SELENOW SEMA4D SEMA6D SERHL2 SERINC2 SERPINA1 SERPINA5 SERPINB6 SERPINE2 SERPINH1 SETD2 SETD4 SGCE SGIP1 SGK1 SGK3 SH2B1 SH2D2A SH3BP2 SH3BP4 SH3PXD2B SHANK2 SHBG SHC1 SHD SHMT2 SHROOM3 SIDT2 SIGLEC10 SIN3A SINHCAF SIRAL1 SIRPB2 SIRT2 SIVA1 SLAMF6 SLBP SLC10A7 SLC11A2 SLC12A2 SLC12A8 SLC16A1 SLC16A3 SLC17A9 SLC1A2 SLC1A3 SLC22A1 SLC22A17 SLC22A2 SLC25A18 SLC25A19 SLC25A22 SLC25A29 SLC25A3 SLC25A48 SLC29A4 SLC35A1 SLC35A2 SLC35B1 SLC36A4 SLC37A4 SLC38A1 SLC39A1 SLC39A2 SLC3A1 SLC43A3 SLC4A11 SLC4A4 SLC52A2 SLC6A1 SLC6A15 SLC6A16 SLC7A2 SLC8A1 SLC9A5 SLC9B2 SLIT2 SLN SLTM SMAD4 SMARCA2 SMARCAD1 SMARCB1 SMARCE1 SMG6 SMIM24 SMIM35 SMN2 SMOX SMTNL2 SNAP23 SNCAIP SNCG SNRNP27 SNRPN SNTN SNU13 SNUPN SNX19 SNX24 SOCS2 SOCS4 SORBS1 SORCS2 SOX1 SOX13 SOX18 SOX5 SP100 SP110 SPATA7 SPATS2 SPDYE17 SPDYE9 SPI1 SPIDR SPIN3 SPINT2 SPMIP4 SPN SPOCK3 SPPL3 SPRED2 SPTBN4 SRP19 SRPK1 SRPX2 SRSF10 SRSF2 SSC5D SSH1 SSH2 ST3GAL3 ST3GAL5 ST6GAL1 ST7L STARD6 STAT2 STAT6 STAU2 STEAP2 STIM1 STK16 STK31 STK38L STMND1 STON2 STRADA STRADB STRBP STX16 STXBP1 STXBP5 STYX SUCLA2 SULT6B1 SUMO1 SUN3 SUPT3H SUSD4 SUV39H2 SYBU SYCP2L SYMPK SYNE2 SYNM SYS1 SYTL1 SYTL2 TACC1 TADA2B TAF11L8 TAF11L9 TAF6 TAFA1 TAFA3 TAGLN2 TAGLN3 TAPBPL TATDN3 TBC1D10C TBC1D19 TBC1D2 TBC1D24 TBC1D28 TBCE TBCK TBL1X TBL1XR1 TBPL1 TCEANC TCF3 TCF4 TCF7L2 TCHP TCN2 TCP11L1 TDP2 TECPR1 TENM4 TENT5A TERT TEX101 TEX2 TEX48 TFAP2A TFPI2 TGFBI TGIF1 THAP6 THEMIS2 THOC1 THOC2 THRAP3 TIGIT TIMM8A TIMP1 TINAGL1 TK2 TKTL2 TLCD3B TLE3 TLK1 TLL1 TLR1 TLR4 TMC4 TMC5 TMC6 TMEM116 TMEM132A TMEM132B TMEM132C TMEM143 TMEM154 TMEM168 TMEM185A TMEM200C TMEM217 TMEM218 TMEM235 TMEM267 TMEM272 TMEM33 TMEM59L TMEM63B TMEM70 TMEM79 TMEM87B TMEM8B TMEM9 TMEM92 TMEM97 TMOD2 TMPO TNFAIP3 TNFRSF8 TNNI3 TNNT2 TNPO2 TNPO3 TNS1 TOMM20L TOR1AIP1 TP53I11 TP63 TPCN2 TPD52 TPD52L2 TPH1 TPK1 TPTE2 TRAF3IP3 TRAPPC4 TREM2 TREX2 TRIB1 TRIM16 TRIM17 TRIM26 TRIM31 TRIM41 TRIM45 TRIM46 TRIM55 TRIP6 TRIQK TRIR TRPM4 TRPT1 TRPV2 TRRAP TSACC TSC1 TSC22D3 TSGA10 TSPAN14 TSPAN15 TSPAN5 TSPAN6 TSPOAP1 TSTD1 TTC12 TTC13 TTC23 TTC39A TTC39B TTLL8 TTYH1 TUBA8 TUBB3 TVP23C TWNK TXNL1 TYW3 U2SURP UACA UBA52 UBALD1 UBAP2L UBC UBE2C UBE2D3 UBL7 UBXN11 UCHL1 UCK2 UCP2 UGDH UGP2 UGT1A4 UGT2B28 UHMK1 UNC79 URGCP USF2 USP10 USP17L1 USP17L13 USP22 USP42 USP6NL UTP18 VCAN VCF1 VGLL3 VIM VMO1 VOPP1 VPS25 VPS29 VSIG2 VTA1 WASHC2C WBP2 WDR17 WDR19 WDR20 WDR47 WDR49 WDR74 WDR81 WDR89 WEE2 WFDC10B WFIKKN2 WIPF1 WIPF3 WIZ WLS WNK1 WNK2 WSB1 XG XPNPEP1 YJU2B YTHDF2 YWHAZ YY1AP1 ZBTB14 ZBTB7C ZC3H6 ZDHHC12 ZDHHC18 ZDHHC3 ZDHHC9 ZEB1 ZEB2 ZFAND2B ZFP2 ZFP30 ZFP36L1 ZFP64 ZHX3 ZMYM1 ZMYM6 ZNF133 ZNF157 ZNF169 ZNF177 ZNF19 ZNF195 ZNF207 ZNF213 ZNF229 ZNF23 ZNF257 ZNF264 ZNF268 ZNF275 ZNF28 ZNF292 ZNF33B ZNF343 ZNF347 ZNF350 ZNF407 ZNF417 ZNF418 ZNF419 ZNF43 ZNF473 ZNF474 ZNF485 ZNF487 ZNF532 ZNF541 ZNF559 ZNF562 ZNF571 ZNF575 ZNF584 ZNF586 ZNF596 ZNF613 ZNF616 ZNF638 ZNF639 ZNF662 ZNF692 ZNF707 ZNF714 ZNF747 ZNF766 ZNF789 ZNF791 ZNF81 ZNF814 ZNF827 ZNF839 ZNF875 ZP4 ZPR1 ZSCAN2 ZSCAN29 ZSCAN32
Column: ADVS-12-e12385-s010.xlsx-mRNA_No_UV_cluster_3-gene_name

Paper: PMC12376587 (part 1 of 6)
